Paper: PMC6145638
Source: Rummagene, which extracts columns of genes from supplementary tables. Genes are given as human symbols even where the study used another organism, and not in the table's order.

Column: cmar-10-3533.nxml--Gene_symbol
Caption: Common dysregulated probes identified in GSE7803 and GSE9750GSE7803STMN1PCNATOP2ATGFBIMCM3SMC1AKRT19SMC4DNMT1MTHFD2EPCAMRRM2CKS1BMCM6NASPMCM2SLC6A8SLC16A1TK1USP1PLSCR1PCLAFTYMSPLOD2LYNTOPBP1ACTL6ATNFSF10CCNB2HPRT1CXCL8DDIT4HLTFTIMELESSRFC5CDK1EZH2MAD2L1PTTG1E2F3HMGB3BUB1BDLGAP5IGF2BP3VRK1RFC4ZWINTAURKARAD51AP1CDKN2CNDC80CKS2APOC1IFI44LCDC7MMP12NEK2ISG20FEN1MLF1TTKMELKCCNE2KRT17STILSAC3D1PLAUISG15LAMP3SYNGR3CELGINS1IFI16AIM2SYCP2APOBEC3A, APOBEC3BHOXC6CDKN2AHMMRTFRCCENPFMCM7, MIR25, MIR93, MIR106BHMGB2UCP2HIST1H1CKIF2CMBD4SPP1STAT1SLX1A-SULT1A3, SLX1B-SULT1A4, SULT1A3, SULT1A4MKI67ATP2C1ATP13A3NEMP1UBXN7ACKR3FANCISLC5A3MFHAS1MUC1PSMC3IPSAT1CCNB1CFH, CFHR1MCM5IPO9DSG2PRC1NUSAP1GMNNKIF4ACEP55DTLNCAPGUPF3BCENPUPLAC8ORC6TIPINKIF15RSRC1ECT2ASPMMOCOSE2F8KLHL7GTPBP8GINS2MCM4KIF18BRACGAP1PDCD6ELF4SPARCL1ANXA1DUSP1CSTBSH3BGRLEMP1GPX3GJA1CLCN3SH3BP5DCNHMGCRCRABP2ITPR2EFNB2FOSBGSTA4PPLS100A9ZNF185FGFR2DIO2HPGDNEBLTUBB2AELOVL6PPP1R3CFLRT2FZD1TGFBR3DSC2MALLYPD3SPRR1BSPINK5ESR1AREGBBOX1CFDKLK11DIAPH2SULT2B1CYP3A5EREGKLK7GREB1S100A12KRT1TGM1ISL1IL18LGALS7, LGALS7BENDOUDSG1ALOX15BSCELPLAGL1KRT10SLC16A7ALOX12ALOX12BPRSS3MEIS2TMPRSS11DLORMETTL7ACRISP3KRT2KRT13CYP2C18EDN3SPRR2A, SPRR2B, SPRR2DCD24CCND1TUBA1AKRT6A, KRT6BFOSPEG3DEGS1CRYABID4IGF1NDNNSG1TSTCXCL12CALML3SC5DHOPXPTGDSRHOBPLPP3SERPINB1PDCD4, MIR4680KANK1KRT4KRT6BSPRR1ADKK3IVLGYS2UPK1AMIR22, MIR22HGHIGD1ACXCL14ZSCAN18TRPS1S100A14SPRR3SLC24A3GLTPPDGFDRHCGMREGZBED2ZNF750CLCA4NOD2CRNNKLF4TP53AIP1TMPRSS11ECRCT1CWH43HSPB8
Genes (248): ACKR3, ACTL6A, AIM2, ALOX12, ALOX12B, ALOX15B, ANXA1, APOC1, AREG, ASPM, ATP13A3, ATP2C1, AURKA, BBOX1, BUB1B, CALML3, CCNB1, CCNB2, CCND1, CCNE2, CD24, CDC7, CDK1, CDKN2A, CDKN2C, CEL, CENPF, CENPU, CEP55, CFD, CKS1B, CKS2, CLCA4, CLCN3, CRABP2, CRCT1, CRISP3, CRNN, CRYAB, CSTB, CWH43, CXCL12, CXCL14, CXCL8, CYP2C18, CYP3A5, DCN, DDIT4, DEGS1, DIAPH2, DIO2, DKK3, DLGAP5, DNMT1, DSC2, DSG1, DSG2, DTL, DUSP1, E2F3, E2F8, ECT2, EDN3, EFNB2, ELF4, ELOVL6, EMP1, ENDOU, EPCAM, EREG, ESR1, EZH2, FANCI, FEN1, FGFR2, FLRT2, FOS, FOSB, FZD1, GINS1, GINS2, GJA1, GLTP, GMNN, GPX3, GREB1, GSTA4, GTPBP8, GYS2, H1-2, HIGD1A, HLTF, HMGB2, HMGB3, HMGCR, HMMR, HOPX, HOXC6, HPGD, HPRT1, HSPB8, ID4, IFI16, IFI44L, IGF1, IGF2BP3, IL18, IPO9, ISG15, ISG20, ISL1, ITPR2, IVL, KANK1, KIF15, KIF18B, KIF2C, KIF4A, KLF4, KLHL7, KLK11, KLK7, KRT1, KRT10, KRT13, KRT17, KRT19, KRT2, KRT4, KRT6B, LAMP3, LYN, LYPD3, MAD2L1, MAL, MBD4, MCM2, MCM3, MCM4, MCM5, MCM6, MEIS2, MELK, MFHAS1, MKI67, MLF1, MMP12, MOCOS, MREG, MTHFD2, MUC1, NASP, NCAPG, NDC80, NDN, NEBL, NEK2, NEMP1, NOD2, NSG1, NUSAP1, ORC6, PCLAF, PCNA, PDCD6, PDGFD, PEG3, PLAC8, PLAGL1, PLAU, PLOD2, PLPP3, PLSCR1, PPL, PPP1R3C, PRC1, PRSS3, PSMC3IP, PTGDS, PTTG1, RACGAP1, RAD51AP1, RFC4, RFC5, RHCG, RHOB, RRM2, RSRC1, S100A12, S100A14, S100A9, SAC3D1, SAT1, SC5D, SCEL, SERPINB1, SH3BGRL, SH3BP5, SLC16A1, SLC16A7, SLC24A3, SLC5A3, SLC6A8, SMC1A, SMC4, SPARCL1, SPINK5, SPP1, SPRR1A, SPRR1B, SPRR3, STAT1, STIL, STMN1, SULT2B1, SYCP2, SYNGR3, TFRC, TGFBI, TGFBR3, TGM1, TIMELESS, TIPIN, TK1, TMPRSS11D, TMPRSS11E, TMT1A, TNFSF10, TOP2A, TOPBP1, TP53AIP1, TRPS1, TST, TTK, TUBA1A, TUBB2A, TYMS, UBXN7, UCP2, UPF3B, UPK1A, USP1, VRK1, ZBED2, ZNF185, ZNF750, ZSCAN18, ZWINT
